Gene lists read by software from the paper's tables and supplementary files (Rummagene). Names were converted to human gene symbols, whatever the organism studied; row order is not kept.

Genes (10): MDM2, STUB1, SIRT1, CREBBP, NR3C1, DNAJB1, HSP90AA1, H4C6, TP53, EP300
Column: ol-29-03-14862.nxml-Table_II-Top_DEGs

Paper: PMC11726278
